Paper: PMC10013686
Gene lists read by software from the paper's tables and supplementary files (Rummagene). Names were converted to human gene symbols, whatever the organism studied; row order is not kept.

Column: fimmu-14-1127277.nxml--Subfamilies
Caption: influences of other inflammatory substances on TRPs in inflammatory pain perception are summarized in **Table 1**  Summary of RA related inflammatory stimuli on different subtypes of TRPs in inflammatory pain perceptionTRPV1TRPA1TRPC3TRPC5TRPV4TRPV1TRPA1TRPV1TRPC6TRPV1, P2X3R
Genes (5): TRPV1, TRPC5, TRPA1, TRPV4, TRPC3
